Paper: PMC5660143 (part 2 of 3)
Gene lists read by software from the paper's tables and supplementary files (Rummagene). Names were converted to human gene symbols, whatever the organism studied; row order is not kept.

Column: 109_2017_1582_MOESM3_ESM.xlsx-platelets-gene
Caption: circRNAs were detected and annotated using the Memczak et al. (**2**)  (XLSX 768 kb)
Genes (1676): ANKRD17 GTPBP1 NNT PRRC2B LMBRD1 PRDM5 TRPC1 RAB18 HPCAL1 COPA UBA2 FNBP4 PUS7L EXOSC10 RIC1 EIF4ENIF1 NAPB EML4 CD58 CLIP1 ZNF564 SCLT1 PPHLN1 CSTF3 MBP UBE2Q2 CCDC66 RSRC1 ATAD2 CCDC88A KIFAP3 MED13 ASPH SLC30A9 TMEM131 UBE2D2 SLC10A7 PRRC2C STX12 APPL1 PRC1 CCSER1 CLEC16A GATAD2A CNTLN MYCBP2 PARN HEATR3 ATM FLI1 PRPSAP2 DUS2 SMG1 IPO8 CAPRIN1 TNPO1 GET1 MTMR3 DOCK8 OXR1 DHDDS HUWE1 MLLT10 SBNO1 RRP36 NUP43 FUT8 ZCCHC2 DLG1 SMYD3 OPTN AZIN1 AP3D1 XPO7 MORN2 RB1 MICU1 RCL1 EHBP1 MANBA MTM1 PTBP3 LARP4 MARK4 PRUNE2 PSPC1 PSME4 TGFB1 MKLN1 FASTKD1 KIF15 ACVR2A STK38 ECPAS CBFA2T2 ATP8A1 GOLPH3 MITD1 ZDHHC2 MCM10 CEP20 REL TMEM59 TLK1 GRB10 MAP7D3 WDR1 NUP42 CHD1L PIK3C3 FLVCR1 PDK1 RABGAP1 RBM23 BACH1 MTMR12 FAM13A KMT5B PRRG1 MAN1A2 NAXD ZFAND6 CARF ZDBF2 EPB41L4A MTR SLC15A2 C1orf116 MCTP2 PHIP RASA1 FBXW7 TRAPPC8 ASXL2 CCDC14 NIPBL MED27 XPO1 DCTN6 SWT1 MAN2A1 TMEM245 STK39 PCSK6 LEMD3 SLC35E3 TUBGCP4 PRTFDC1 FRY SESTD1 TTC39C RBM5 EYA3 RAB3GAP2 STXBP3 ARFGAP3 HACD1 SFMBT2 DAAM1 COA8 SMARCAL1 CRKL NUP160 GLT8D1 SDF4 EDEM3 NCOA2 LYPLAL1 ARHGAP19 NEIL3 SOS2 RUFY2 ZNF827 LAPTM4B VAPB TDRD3 APLF UTP6 CUL3 ANO6 PAN3 STX6 AURKA PHF21A INTS13 TFRC EAF2 SLC35D2 RNGTT PNPT1 TMEM181 MAP3K1 TMEM164 GMIP NEK1 PHKB VPS50 LNX2 MGAT5 KIF16B JMJD1C NUCB2 MORC1 DNMT3A USP14 NSMAF TGFBR2 MRPL47 FKBP3 CHAF1A EFR3A REV1 NPEPPS RPS6KA3 SMC1A MRPL30 KIAA0319L MED13L SEC22A CCDC175 CFAP97 YY1AP1 RBPMS2 PPP4R3A SEC63 TMEM87A TRIP12 FEM1C UBAP2L NUSAP1 DIPK2A DNM1L ENOPH1 FOXP1 TBC1D1 WDR31 PRKCA PPM1D VIRMA HNRNPLL PPIL4 TMOD3 RGS6 ARID1B KLHL8 TRAPPC6B SYMPK ZNF766 HIBADH SCAI SLC15A4 SH3BGRL2 SMARCA2 PNN ZNF185 DRC8 WAC FAM114A2 NSMCE4A RAD23B MAP4K5 TBC1D9B PPP1CC HDAC9 ADAM9 TAX1BP1 UBE4B C2CD3 SEPSECS CPT1A FAM13B DYNC1LI2 TRIM37 NUP107 MBOAT2 RDH11 IKBKB GFM2 MFSD2A PTTG1IP PRUNE1 PTK2 PTPN22 NSMCE2 MARK3 CRLF3 ARHGAP18 FBXL20 UBASH3B XRN2 NDUFA10 ATAD2B ZMYM4 DRAM1 RHOA HHEX USP47 TERF2 SLMAP ASH2L UBR3 GOLPH3L MTRF1 SLC12A2 FBXW11 ARHGAP26 RIOK3 TASP1 NUP210L PIP4P2 UBAC2 TIA1 KTN1 PHF14 CCPG1 HAT1 COP1 ARPIN-AP3S2 FER PRKAR2B TET2 PRELID2 CEP128 PLEK HPSE RBM34 ABHD17B ANP32E TCF12 ME1 M6PR PHF7 APAF1 SORT1 FNBP1L EED KDM7A ANO2 G2E3 RUFY1 CAMTA1 CSPP1 HNRNPM ATXN3 ADK ZCCHC8 SPG11 PTBP2 PPP1R21 FOXJ3 DENND2C HAUS6 RAB4A MAST4 ACBD6 RPS6KC1 SETDB2 PCMTD1 INO80 TAOK1 FAM76A SEC31A STK40 MAP3K5 CNOT10 DNM3 NDE1 DOP1B ANKAR ST8SIA6 ZNF207 RBM27 GTF2E1 ATOSA SSBP2 ANKRD42 SOX6 SNX14 TOP2A PPFIA1 ZKSCAN1 PPM1B ITSN2 KLHDC1 EPRS1 RPA1 STT3B TXNL4B ITCH RSL1D1 CLN3 RBM6 FOXN2 LRBA SNRK UPF2 MGA MAD1L1 RPL17 SLC30A5 COG3 C8orf44-SGK3 IARS2 EVI5 SYNRG BRCA1 EIF2AK1 UBQLN1 POLB BCAT1 USP1 ATL2 LCOR HABP4 SLC25A26 SEC24B TMEM106B RFC1 TRNT1 RBM33 MND1 STRN3 TMEM135 CNOT6 MAPK8 RECK USP37 GDI2 RCOR1 TBC1D32 TFDP2 ATXN2 ARHGEF12 FRMD4B DDIAS RUNX1 ARHGAP6 ANKRD12 MCF2L2 PRIM2 UBE2K NRDE2 RAB6A CSE1L SLC22A23 WBP1L SMARCA5 VPS13C FUBP3 NCOR2 USP39 TAB2 ARF4 TRAPPC11 DNAJC6 TBPL1 SMARCB1 METTL9 DDX6 PICALM OGA BIN2 SLK RNF19A DOCK5 HECTD2 CPSF6 TBC1D31 DOCK11 ADCY6 ITPR2 NOM1 HAUS2 C2CD5 ERP44 ARL13B NAA15 MARCHF6 ZZEF1 EIF4G2 PUM1 MAPK9 MAPK1 MLYCD EXOC1 NEK7 PDS5A CLPX CCDC134 SHKBP1 ARHGAP21 KAT2B POMT1 ALMS1 SEC62 KPNA3 SUZ12 RIF1 SERPINB1 PSD3 DCAF6 MIER1 LPAR1 DNAJC16 RGS10 FGD4 DLGAP5 GSPT1 SRSF4 MFF MALRD1 HELZ VRK2 UBE3C TMCO1 ERC1 USP45 PPP2R3C HLTF TUT4 RNF24 HCLS1 BARD1 SRSF11 SGTB CERS6 SSH2 AFTPH URI1 TTC33 NCOA1 PDCD11 BBS9 CEP350 SLC25A43 SLC24A3 NFATC3 CEP192 BANP PDS5B HECTD1 IRAK3 VMP1 PRKD3 CCDC126 PAFAH1B2 MAPKAP1 STK17A APPBP2 DDX46 BMAL2 LIN9 RBM39 CEP85 EIF3B NSD1 PPP2R5C TM9SF3 SOS1 SP100 TRMT10B SMC4 DCAF17 CHRNA5 CRACD ROCK2 VPS13B CNOT11 RABEP1 EIF3H RPRD1A COPS2 NAA35 KIZ DNAI4 WDR33 USP4 SHPRH DNMT1 USO1 PPWD1 MED4 YY1 HACE1 ARHGAP15 PPP4R3B TIMMDC1 HYCC1 NT5C2 STON1-GTF2A1L ZWILCH DAP3 GPBP1L1 KCTD20 IFNGR2 PLS3 MTSS1 HGD LRCH3 ATP2C1 RHBDD1 SEMA4D GSE1 MDN1 LNPK VASH1 SPMIP4 NRIP1 BICD1 MATR3 RAB2B VPS8 COPG1 CFAP45 TFB2M UEVLD SCFD2 PAK2 LIPH NOL10 MFSD8 DENND4C NUBP1 LARP4B NUCKS1 STAU1 HP1BP3 SLC45A4 AKIRIN1 STX5 CSNK1G1 TRIM33 MAPK14 PPA2 SNAP23 GMPS COX5A GOLIM4 TMOD4 PAFAH1B1 TTC1 RHOF FRYL TRPM7 NDST3 RBBP8 CCNB1 SLF1 RGCC LYAR PDCD10 SHOC2 ZDHHC21 ANKRD46 TM9SF1 YEATS2 CLK1 KIF11 INTS2 UGGT2 SF3B3 VDAC3 ULK4 KRIT1 TANK LARP1B CEPT1 UBR5 CD2AP NUP54 MRPL22 KMT2E DEPDC5 NIPSNAP2 HFM1 DOK6 RANBP3 RAD18 INPP5A DNAAF9 PPP6R3 RSU1 ITFG1 SANBR G3BP1 CDC42BPB CTPS1 HELQ ZC3HC1 ORC5 PDIA5 TOP1 SACM1L CDK14 PHTF1 EPSTI1 KLRB1 SIK3 TSN ATP6V0A1 GINM1 RBM41 HIF1A UGP2 RNASEH2B SMARCC1 GPN3 BANK1 VAMP3 TASOR TMBIM4 GLE1 RSRC2 ADGRA3 MCCC1 MAML3 ANKIB1 ACSL3 PIK3CA SCAF11 DIAPH1 CCAR1 SLC17A5 XPO5 BIRC2 QKI ZNF707 GDAP2 HSD17B4 MCFD2 CC2D2B RAD17 TACC1 ADAM17 APBA2 WDR41 STX17 MYO9A PAPOLG EMC2 ATP6V1C1 CAMKMT TLCD4 PHF20L1 LZIC SNX5 TAF2 APOOL MYO9B UBR1 MAP4K3 KPNA5 SLF2 ARL15 MAP3K2 EIF4G3 UBXN7 ANO10 HTT VPS35L RLF ZMYM1 NT5C3A COQ2 AFF1 SCCPDH NEXN GALK2 DCP2 USP12 ATP5F1C GNAQ ZC3H6 SLC7A6 ODF2L UBR2 AMFR WDR44 TOPBP1 GUCY1A1 NARS1 MAN1A1 SPECC1 TMED2 ACTR6 MIGA1 PCED1B DENND6A ZC3H12C STK4 POLK TMEM209 PSMA5 PCMT1 ARFGEF1 NUP35 NCAPG CENPN HERPUD2 CEP70 TPST1 BMP2K TTC7B PDHX MIA2 ERI3 POLE2 CCT2 LETMD1 TNPO3 SDCCAG8 SUSD1 TTL ZYG11B TUBGCP3 LCORL MSANTD3-TMEFF1 LGMN CORO1C WIPI1 TEC ATP11B USP6NL VPS37A TMEM50A LIN54 GOLGA4 CCT3 EIF3E INPP4B SMAD2 PITPNM2 GSAP LATS1 CNOT8 FAR2 BTBD1 SH3GLB1 RBL1 DEK BBS7 AGGF1 TM7SF3 RAB3IP AKT3 ABHD2 PPP6R2 SFXN1 ATP6V1D WSB1 PRR11 RCAN3 OPA1 CD109 HECTD4 NOPCHAP1 PRKACB RAB3GAP1 CCSER2 RAB31 AGPAT5 CDC73 PRKCB BLTP3A LSM14A RELCH ZC3H7A BTAF1 MINDY3 TFCP2 ADAMTS6 PPP4R1 CNST PTPN12 SLC20A2 SEPTIN6 AGO2 ZZZ3 CYP20A1 BTBD8 GPCPD1 GLS BROX TMEM41B DTL CUL1 VAV3 TTC13 GOSR1 RAB27B GRSF1 FCHSD2 ATP7A ACTR10 MEF2A ZNF346 NOS1AP CRCP RNF38 EP300 LTBP1 AFF4 MEIS1 VTI1A DHX8 PARD3 SKA3 UBE2W CCDC91 ZGRF1 RC3H2 RAB10 SPIDR PIP4K2A ATAD5 ORC4 CDK19 TEX2 STK3 TRRAP CDS2 FUNDC1 NUP98 NAA16 CTPS2 DNA2 ACER3 LMBR1 PMPCB NEDD4 GRB14 TMCC1 DNAJC2 TP53BP2 BAZ1A DNAJC3 SH2B3 TMEM131L USP34 TFG IMMP2L RSF1 SCAF8 TUBB1 GPATCH1 PKN2 PRKRIP1 KIF5B PUS7 ZEB1 CHPT1 UBP1 RNF170 INTS6L GNB4 SLC30A6 COG2 FNDC3B NAE1 THOC2 ARMC8 REPS2 LRRFIP2 MAP2K5 DPYD BTBD10 ZMYM2 TSPAN15 RIC8B NR2C2 ZC3HAV1 USP31 PHACTR4 NCOR1 CMC1 YPEL2 PSTPIP2 LRCH1 CMTM3 GLG1 ATF7IP2 STAM SLC38A1 ST6GAL2 IPO7 CHD2 PXK ZHX3 PLXDC2 PSEN1 SPPL3 SLC9A9 RFX3 PDE5A CRBN WDR37 SETD5 XRN1 TADA2A RNF214 ERCC6L2 NDUFS4 VTA1 RERE CHEK2 RBX1 TPST2 ITGB5 ABCC4 IBTK CCNY CCDC146 CD36 HPS4 PACS1 TNKS2 NFX1 ZNF713 FBXL13 ATP11A GPATCH8 KDM4B BIRC6 CWC22 PDLIM5 CDK12 ACTR3 CAPZA2 CDC14B AKAP7 LRR1 PMS1 ERGIC1 NFKB1 ASXL1 ARL6IP1 KCTD3 POLA1 PDE3A FKBP1B FNDC3A ACAP2 PSME3 ZNF566 RALB ADARB1 COCH UROS LRRCC1 ITPRID2 ABI2 RARS1 SNX1 TRA2B SPAST PCCA ZNF148 PPP3CC AEBP2 RTN4 GAK CDC42BPA CUL2 UBE2G1 UTRN TAPT1 ATP8B4 DCUN1D4 ELF1 GPBP1 AP3S2 FBXL3 ATF2 USP3 ATG5 SLC18A2 SENP2 DYM DICER1 ATP11C BCKDHA ANKHD1-EIF4EBP3 CRLS1 WASHC3 SNX6 DDX17 DGKH CUL5 TBC1D23 USP25 ARHGDIB FANCB DHX29 SETX AP1G1 CHD6 RNF19B PRPF3 CDYL MORC3 WASHC5 ZFAND4 MTHFD2L ZNF362 TUT7 BNIP2 ZFPM2 SCNM1 GABPB1 SCYL2 POC1B TSHR FAM216A FANCL SEC23A DMC1 EPC1 TBC1D14 YES1 POLR2A PPP2R5A LYN ERMARD TSG101 UXS1 TAOK3 RPN2 ZDHHC20 NBEAL1 EPS15 PIGN DLC1 GON4L ZDHHC7 HOOK3 RAB1A BRAP CLNS1A ATP6V0A2 CEP135 PEX1 CSNK1G3 SNRNP48 NCBP3 TRPC6 NCKAP1 ILKAP TPM1 UBXN4 CEP295 CCT4 EFCAB11 BCKDHB SNX13 PARP8 ARIH1 EXOC6B DCLRE1C ATE1 BRD10 PDIA3 HYCC2 ZBTB44 UBE2I ATF7IP TPX2 RASA2 PDE4D ATG4C KIF2A CEP63 B4GALT6 TXNDC16 SCARF1 PALS1 KNL1 NLK VRK1 TET1 BFAR IPCEF1 FBXL17 NAP1L4 PCCB STXBP5 PRKCQ DMXL1 COG6 TBCK PILRB STIL MMRN1 TNRC6C IQGAP2 SLC25A32 ATRX TARS3 PPM1L TRMT2B MYOM1 CREM ZNF451 SGMS1 SLC43A1 FBXO9 RNF121 MKI67 REPS1 SMCHD1 RAPGEF6 WNK1 LUC7L3 CCNT2 PUM2 MBNL1 ABL2 UACA WAPL ST7L RASA3 GTF2F2 HERC1 KHDC4 MARCHF7 IGF2R INPP5B EMSY PLOD2 LACTB2 TTC27 NCEH1 MAX KLHDC10 ATAD1 DCTN2 DNAH14 TM9SF2 CDK17 R3HDM1 NCOA6 PIBF1 DENND1B TENT2 USP48 APC PLA2G4A RNF10 DCLRE1B NUP58 ZFC3H1 SLAIN2 AGTPBP1 KIF23 STAG1 SLC60A2 PIAS1 LEPROTL1 ZC3H13 ANKRD13C NEDD4L DCBLD2 MPP7 PLCB4 HIPK2 SIRT5 BRAF RNF168 CDC14A LPP ZMYM5 OGFRL1 TRMU YIPF6 PIGK FOCAD PFKP PCNT SRP54 EZH2 UHRF2 XPNPEP1 PHF3 ARMH3 PTPA KDM1B ZNF569 STAU2 HEATR5A FBXO11 WDR26 NF1 FAF1 MTDH GUCY1B1 CAPN7 CCDC7 FAM53B TBC1D15 AMD1 KMT2C CDR2 SKAP2 MBD2 NUP153 SCMH1 RGS18 ANKRD11 ACSL4 BRIP1 OPHN1 SUPT20H SPAG9 SPTLC2 AK9 SNX24 ATXN10 F13A1 PRKAA1 PSMA4 PTPN4 UCHL5 RFX7 SUV39H2 RPAP3 PKHD1L1 CGAS IKZF1 CMPK1 ARB2A PDSS1 NSUN6 ZNF778 TIPARP TASOR2 MOB1A BRCA2 DTX3L RNF216 ODR4 PHF20 DOCK10 MYBL2 TRAM1 FCHO2 UNC13B FTO ZNF211 ADAM10 GCLM SMC3 ETFA TRIM24 DGKE MDM2 ADD3 ZNF236 GAPVD1 RMC1 SLTM POLI KDM4C MAST3 TMTC3 PAIP2 CD226 ASAP2 KIF3B ELF2 PTER DIS3 POLR3C KATNA1 TOMM70 ROCK1 EFCAB13 CNOT1 UCK2 TSEN2 FARP2 SRBD1 NCAPH ATF6 UBR4 UBE2C SPECC1L FIRRM PITRM1 RAP1GDS1 ZNF367 CACUL1 ELOVL7 ZBTB35 CAMSAP1 DYRK1A ATP9B PIK3CB BRWD1 BMPR2 TRIP11 ELP3 CARNMT1 DENND4A CENPK AKAP10 BCLAF3 NRDC UGGT1 HSPD1 GSK3B SPG7 KIAA1586 VEGFC SIAE RNF169 HIPK3 GTF2H1 PRKG1 GPATCH2L MED1 PKD2 PCM1 MASTL CASP8AP2 RANBP17 PPP2R2D EEA1 MED17 USP49 CENPU WWP1 NFE2L2 NPAT DCAF5 LCP2 ARHGAP32 RHOBTB3 SCFD1 ARL8B DDI2 RHEB ABRAXAS1 CDKAL1 PIP5K1C ITGA2 CCDC47 CLASP2 FNIP1 FARSA RAB2A EWSR1 NID1 PHC3 MSH3 ECE1 FKBP8 EPB41 SELENOI RNF115 MIS18BP1 RMDN2 SNX2 SIPA1L3 TIAM2 DDX21 VPS13A SETD2 CPLANE1 JAK2 ATP13A3 HSPA4 DROSHA KIF20B REV3L ZNF277 AFG3L2 GFPT1 ESYT2 ITM2B VCL PATL1 SPICE1 MFN2 PPBP MYO5A CNPY3 SUCO ELK4 PAK1IP1 NCOA3 MPHOSPH9 MAPDA EXOC6 MACF1 CDK8 ABI1 SETD3 QTMAN ADIPOR2 FAM120A POLE CLHC1 TAS2R14 ANKMY2 EZH1 NBAS RPRD1B UIMC1 CCDC18 SEMA4B ZNF652 ANK1 TOM1L1 TMEM165 EXOSC1 ASH1L RAB21 KLHL5 PWWP2A SBDS IDE PRMT3 NFAT5 NEMP1 STAG2 UBE3A ARHGEF3 DOCK1 CUX1 DGKD CEP85L ALAS1 TOGARAM1 NEMF CFLAR HAGH ITSN1 LYST ZFAND1 GRK3 HERC4 ICE2 ASAP1 SENP6 ERN1 PTPRA RIPOR2 KIF14 TAF15 NHLRC2 ABCB5 FIP1L1 ZMYND8 ARHGAP10 MBTD1 COL24A1 MINPP1 PDIA6 IL6ST HEATR5B HEMGN MFN1 NCOA7 USP33 USP32 PIKFYVE LCLAT1 UBXN2A LRPPRC NME7 TC2N CANX ZCCHC7 GNB1 PIAS2 MCTP1 RPS6KA5 CREBRF N4BP2L2 CTCF USP8 TEX9 TMEM50B TRIQK PTPRJ HBB KDM1A HADHB BPTF PARD3B RPAP2 PARP2 GRK4 CLASP1 SMAP1 TMEM138 ARCN1 SDHAF2 SENP1 LCA5 MED23 USP15 ITGB3BP TBK1 DCAF12 MED12L WDR7 TBC1D5 ERBIN JARID2 MCU ACADM CRPPA PSMB1 TPP2 FNTA PHLPP1 MRPS35 PAPOLA DENND3 CSDE1 ZNF292 SSR1 STON2 TBCEL WDR20 UBE2V2 ZBTB11 CRYZL1 RALY ANGPT1 TXLNA AGFG1 ADAM22 GOLGA1 TBCD APPL2 ANAPC4 ZCCHC17 FYB1 ICA1L NDUFAF6 SERINC3 MYO1F ZNF160 CWF19L2 SAXO6 ATP23 CCS CEP162 UBAP2 GCNT1 ABCC1 GIGYF2 SEC61A1 CHD9 BDP1 ESCO1 RANBP9 IRAG2 POLQ PDZD8 KLF7 EGF TNIK TMEFF1 DGKG RO60 YME1L1 SLX4IP RICTOR TNFRSF11A PLPBP ARID2 PCYT1A RABGAP1L CD163L1

Column: 109_2017_1582_MOESM3_ESM.xlsx-umb_cord-gene
Caption: circRNAs were detected and annotated using the Memczak et al. (**2**)  (XLSX 768 kb)
Genes (78): RPAP2 CDYL FNDC3B STON1-GTF2A1L CCSER2 RSRC1 TNPO3 HIPK3 GSE1 AFF1 BRD10 BACH1 POMT1 SOBP VAMP3 EDIL3 DNAJC6 UBXN7 TSPYL1 SLC8A1 ESYT2 TJP1 ZC3H6 NRDC RABGAP1 TPST1 SMARCA5 ZRANB1 STRN3 ELF2 ARHGEF12 ORC4 CAMSAP1 ASAP1 ANKRD12 SH3PXD2A SCLT1 SPECC1 PCMTD1 VAPB SFMBT2 ANKRD17 RARS1 WDR41 TFRC FLNA MAN1A2 FAM114A2 TMCC1 CORO1C GUCY1A2 SETBP1 PXYLP1 METTL8 STK39 AFF2 TMEM165 PILRB LIFR FBXW7 AKAP7 EPB41L2 RAB3IP ANKRD26 FCHO2 MBOAT2 GOLPH3 UBAP2 MYH11 DNA2 EXOC6B FAT3 ZNF292 ASXL1 BPTF CTTN N4BP2L2 SETD3

Column: 109_2017_1582_MOESM3_ESM.xlsx-vena_cava-gene
Caption: circRNAs were detected and annotated using the Memczak et al. (**2**)  (XLSX 768 kb)
Genes (546): GPATCH2L MAPRE2 UBAP2 PTBP2 DZANK1 SMG1 ERBB2 CCDC7 STAM BACH1 VAMP3 LZIC FASTKD1 ANKIB1 CSNK1G3 HAT1 SSBP2 TNIK ADGRL2 INTS6L STK3 SFMBT2 EZH2 PLEKHM3 BTBD10 FNTA CPED1 AEBP2 RBM39 C2orf76 ASXL1 ATP5MG TXNDC16 BCO2 PRELID2 MORC3 ZNF644 PPP4R1 ABL2 UGGT2 CPLANE1 ATP9B SLC30A9 AZIN1 SNX27 VPS50 KPNA5 ZNF609 FBXO11 ANKS1B HIPK3 HERC2 ARL8B AMY2B STK33 TET2 COG6 NIPSNAP2 MFSD8 TSPAN31 PLEKHA5 NCKAP1 SNRK STRN3 MOB1A ESYT2 RYK ERBB4 RB1CC1 ORC5 SLF1 VIRMA IFT38 GPBP1L1 PRPSAP2 PCM1 PPP1R13B RBM23 TMTC1 FAT1 SOS2 CEP192 APLP2 EEF1AKMT1 RFC1 MTRF1 PHC3 NRIP1 UBXN2A RAB3D EXOSC1 TNRC6C SPATS2L WDR1 DYM ZC3H6 UGP2 SRCAP ARHGAP12 PAM NHSL1 FRYL PSD3 TECRL SETD2 SLC25A26 ADAM32 PRDM2 FOXP1 MIPOL1 PIK3R1 YAF2 CEP112 MKLN1 PHACTR4 ZZZ3 ZDHHC21 PDE3B KIAA1586 ACACB UBR5 NFIB USP14 TBC1D1 GLS DYNC2H1 RBM33 ATP5F1C UBE3A CDK14 RABEP1 DCLK2 WDR7 PSMA7 RYR2 KTN1 RCL1 PALS1 FOXN3 ELK4 FILIP1L RPS6 DYNC1H1 PHKB ARHGAP26 DOCK1 MPDZ TMEM165 TBC1D23 MDN1 FAM135A NFATC3 ERC1 SNX14 KLHDC10 NPPA FBXL5 APLF INTS2 FBXW7 ZCCHC7 MYBL1 HIBADH ZNF362 CCSER2 FILIP1 GAPVD1 PHF7 LRRFIP1 SGCD ZRANB1 BRD10 MGAT5 DNAI4 PEX13 AHNAK SLC25A16 POMT1 GDI2 ARF4 LRP6 HUWE1 RERE SCYL2 FGD4 RHBDD1 OCIAD1 TIMMDC1 ROCK2 TET1 TLCD4 ANKRD13C ILKAP SLC38A1 CCDC9 CFLAR SAFB2 AP4M1 TMEM71 THADA MRPS35 PIKFYVE MPP3 VPS13C TDRD3 FCHSD2 HTT ZFPM2 RSRC1 UBE2Q2 RTN4 SWT1 DEPDC5 BACE2 KRABD5 KMT2E MYBPC3 PLCE1 FCHO2 ZNF148 BCLAF3 RAB11FIP1 TMOD3 SANBR MCCC1 MYH6 KDM8 ATP2C1 KDM4C ANK3 A2M NRDC VRK1 EXOC6B DAP3 UBR1 GLIS2 SLC43A1 SLC8A1 HNRNPH1 HERC4 SMARCA5 ZFX MIGA1 SPATA6 XRN1 MTUS1 SLTM ORC4 TOM1L2 USP3 SHOC2 ANKRD26 VPS35L AXL RICTOR NCOA1 KDSR QKI MIB1 CLEC2D KDM1A FARS2 ANO5 SLC9C1 TGFBR3 MAN2A1 FKBP3 ZNF608 LPAR1 CSRNP2 ATXN2 NCOA2 CACNB2 SPIDR LATS1 PRDM5 HABP4 GFPT1 ABCA10 RPAP2 MED13 OMA1 TOP1 EPB41L5 PARD3 WDR41 FAM120A GNB4 URI1 RBPMS CEP70 ELP3 ASAP1 TANC1 SASH1 DEK KLHL24 HP1BP3 ZZEF1 RAB18 ARHGEF12 CLEC16A EFCAB13 ATP2B4 GALK2 TASOR ANKRD12 ZNF426 CCDC40 YY1AP1 REV1 SNX13 STRN FNIP1 RBFOX1 RLF CIRBP DOP1A EVI5 SCAPER FAM114A2 ZNF292 TBC1D5 DCUN1D4 USP28 RARS1 PUM2 NBEAL1 PLPBP WDPCP ABHD2 ICA1 LYPLAL1 SPICE1 RREB1 TRIM2 RHOBTB3 EPB41L2 POLI MINDY3 ATXN10 SENP6 PEX3 SCLT1 UIMC1 SNX7 BBS9 PROM1 N4BP2L2 LIFR LMBR1 LNPEP GRHPR PREPL PCMTD1 SNRNP48 DDX17 ARHGAP5 EDIL3 HOOK3 FTO ETFA STAU2 DYRK1A AGTPBP1 PSEN1 FUNDC1 FPGT-TNNI3K HPS5 ZMYM4 NEBL HYCC1 ARID1A SLC45A4 BMP2K MAPKAP1 CARD6 VWA8 CUL5 RANBP9 CGNL1 SCAF8 KIF3B UBE2R2 TTC13 CLASP2 PATJ HDAC11 CORIN MYOCD PAIP2 PLA2G4A KIAA0232 UTRN SLC37A3 ZBTB11 DISC1 VPS13D RAB3IP TTLL1 TRPM7 SCMH1 SLIT2 FOXJ3 MAPK8 NIPBL AKAP9 PKN2 HMBOX1 FAM13B PEX6 PLEKHA2 COPA ATRIP DENND1A SLF2 UQCRC2 TUT4 HFM1 MYCBP2 PAN3 PIK3C3 PCNT TPST1 TTBK2 TUBGCP3 NDUFS1 GON4L SUCLG2 RBM5 MAP2K4 ATRX ELF2 MITD1 PPP6R2 UBXN7 TBX5 SCAF11 CYP2J2 HBS1L XPO1 NNT TBC1D12 CEP85 STK39 MGA AFG3L2 ACVR2A MBOAT2 TSN SUMF1 NDUFA10 LTBP1 ARHGAP10 ZCCHC4 TPP2 ZNF483 ZFY HACD1 FANCL DAPK2 PICALM CAMSAP2 EEFSEC FNDC3B PHLDB2 ALPK2 VAPB PTK2 SLCO5A1 CACNA1C KMT2C TNPO3 AFF1 DTNA STT3B MAP3K5 HOMER1 MLH3 MLIP GREB1L CRIM1 SLC7A6 SRBD1 RAD18 LCORL CAMSAP1 UBE2K NFAT5 AKAP7 OPTN MAN1A2 TRPC1 UMPS TMCC1 USP25 POF1B PLOD2 SPECC1L GPATCH2 SATB1 CRPPA CORO1C CLK1 LONP2 TTN SYNE2 SETD3 MTHFD2L MB OGDH MTMR3 CHD9 COG2 OSBPL1A SUCO UBR2 FUT8 FHOD3 USP31 RAB23 CDKAL1 TRAPPC6B SETDB2 ASH1L NPAT VMP1 TTC28 PCCA MED13L PALLD NSD1 TAS2R14 MCU CDYL ITPKC FGGY QTMAN FBXW4 HACE1 UNC45B ABR UBQLN1 DENND4C ZBTB44

Column: 109_2017_1582_MOESM3_ESM.xlsx-VSMC-gene
Caption: circRNAs were detected and annotated using the Memczak et al. (**2**)  (XLSX 768 kb)
Genes (109): GLS PCNX1 CCSER2 GUCY1A2 SLC38A1 VAMP3 RPS6 PCDH9 SNX25 AKT3 BMPR2 CRIM1 XPO1 ANKRD42 NDUFA10 RUNX1 FOXP1 TMEM165 TAOK3 MITD1 BNC2 FCHO2 UBAP2 VCAN INO80 HIPK3 ZNF451 CEMIP2 ATXN10 MTCL1 COL15A1 BACH1 WDR41 TIMMDC1 ERBIN NFAT5 MRPS5 CLIP4 CUX1 RHOBTB3 PMS1 FAT1 COL1A2 MBOAT2 FN1 HYCC1 SLC25A32 MYLK NFATC3 KIF26B COL1A1 HECTD1 COG3 COL8A1 ZBTB44 ESYT2 RARS1 SPAG16 PHC3 WASHC4 LPAR1 UBR2 NOX4 AHNAK SPECC1L GOLPH3 SH3PXD2A FBXO32 ANKRD12 MED13L RAB23 CDYL ZNF250 HABP4 ZNF292 DDX17 N4BP2L2 FNDC3B KDM1A EMC2 RC3H1 CBFB LIMCH1 ZZEF1 TPST1 MLH3 TUBA1B RBM23 CORO1C ASXL1 ATXN1 PICALM PRMT2 ADAMTS6 RAB3IP CAMSAP1 CDK14 THBS1 PLOD2 PIAS2 EMSY LZIC SERF2 SETD3 SPECC1 MYO9B UBXN7 ATXN7 LTBP2

Column: 109_2017_1582_MOESM3_ESM.xlsx-WAS-gene
Caption: circRNAs were detected and annotated using the Memczak et al. (**2**)  (XLSX 768 kb)
Genes (804): CEP70 HMGCL ZC3H6 UIMC1 UBE2K EXO5 CWF19L1 WDHD1 STX12 G3BP1 LDLR B4GALT6 SLC7A6 STIL RAB3GAP1 VWA8 QSER1 WDR43 APOL1 CTCF ATXN10 AP4E1 MBNL1 NCEH1 BACH1 CCT2 UBE2G1 MED13L LCP1 TRA2B IPCEF1 GON4L DMAC2L EP300 H1-3 BTN3A1 MAP3K10 AFF1 LARP4B CDK11B MFN1 FAM120A PDS5A SETDB2 BBX RABGAP1 BBS9 AP2A2 TASOR2 TRAPPC10 MKLN1 TIPARP ZFAT RSRC1 MTNAP1 MSH3 NFX1 ECSIT RIPK1 ANKHD1-EIF4EBP3 FARSA FOXP1 NDUFA10 SPC24 HECTD1 ARHGAP26 KCNN2 SNX5 RIC1 ETFA PHF11 SEPSECS ATP6V0A1 BAZ1B HTT CEP350 HIF1A SENP6 TRMT2B CLASP2 NIPSNAP2 PSEN1 NMT1 STX6 TMEM161B CREBBP FOXJ3 ABCA5 AGTPBP1 PLPBP GOLM2 NRIP1 DDX21 RBX1 OTULIN URI1 FAM169A GOLPH3 PAPSS1 FAM120B F13A1 TBC1D14 UBQLN1 PCM1 FNBP1 SMC1A TSPAN12 RARS1 USP25 VAMP3 NCOA3 TOP1 ZNF823 PLXNC1 MAPKAP1 RASA3 GRHPR ROBO1 RDX FKBP3 RLF P4HB GMPS RNF19A TCFL5 MYCBP2 ALS2 AEBP2 KIF20B RPRD1B EPB41 GFPT1 FAF1 CDK19 NAB1 DAP3 METTL3 PSMC3 SLC12A2 RBM33 ANKRD13C DHX34 FLVCR2 FBXL5 RBM26 TET2 GALK2 DNASE2 CD58 DYRK1A STAM SCAP STK3 AMFR PCNT BANP FGGY EXOSC1 ARID2 FER PUM1 CNOT1 ZNF512 GDI2 PKN1 TUT7 ZNF148 SNX25 CCDC18 PAX5 ZMYM4 FARS2 ANKRD11 FIP1L1 RSF1 REV1 APBB1IP SDCCAG8 EPB41L5 PUM2 CTNNA1 PASK MOB1A FAM117B SMARCC1 GAPVD1 ZNF124 KCNQ5 UBXN7 ZNF91 RICTOR ADAMTS6 PDK1 RYK ADPGK PARD3 CEP85 C2orf42 SH3RF3 RALY PIEZO2 HERC5 PCMTD1 NPAT EMB GSE1 KRCC1 GPR180 MED4 SLC38A1 DEK KIF2C TUBA1B TTC39C CDC42BPA PIP5K1C MNT PLEKHM3 VRK2 VRK1 RPA1 MACC1 RFC1 TAF12 PSAP NEMF GLCCI1 EPN2 RAB3IP TPR TRIP12 ATAD2 SUSD1 PBX3 INTS13 PILRB WDPCP SLAMF1 SIMC1 MAPK8 KRABD5 KLHDC4 ZDBF2 SKA3 CORO1C GPBP1L1 SLC7A7 CCDC9 TNIK PRRC2B HPS5 C10orf88 MBD2 USP33 SETD2 UQCC1 OMA1 FKBP15 TMEM181 DCAF5 MYBL2 AARS1 PRKD3 COPA LMF1 TBC1D31 MYO1E DUSP16 SEC31A CBL HDAC5 MIER1 FNDC3A RPAP2 CDYL2 FNDC3B RNF216 PHF3 DNAJC3 CD2AP BIRC6 DDHD1 UBE3C MELK MALT1 KMT2E TASOR IQGAP1 WASHC3 NDUFS1 ZNF292 ZNF277 DENND1A COCH PIAS1 SHOC1 TNFRSF10B TBCEL PPP1R21 ZBTB20 KIAA1549L EIF3H COA1 RNF149 POLE2 RNF138 UBAP2 LMBR1 ZMYM2 ATXN3 MTR SHKBP1 KIAA1958 CTPS1 EFCAB13 CEPT1 NSMCE4A YY1AP1 ITGB3BP RBM23 PRDM2 TRIM6-TRIM34 CTNNBL1 ATP5F1C WDR41 TUBGCP3 NNT DDX17 DOCK8 PPA2 EMC2 DOT1L RASGRP1 MARK3 HIBADH NEDD9 RHOA KANSL1L SRSF4 EEFSEC TIMMDC1 TBPL1 UBAP2L ESYT2 UBR1 CREM CNST RAPGEF2 NBEAL1 PGS1 GLS DNTTIP2 PARN HERC6 LSM14A EIF4G3 DYM SMARCA2 TLK1 AFF4 TBCK FLVCR1 NKIRAS2 RAB3GAP2 NBAS EMILIN2 ZNF236 GPBP1 ANKRD12 STXBP5 RPN2 CBLB HERPUD2 TOGARAM1 GSTCD FBXO3 PLA2G4A ABCC4 MITD1 DCUN1D4 ARPIN-AP3S2 MDM2 HOOK3 TBC1D4 KPNB1 EXOC6B LRCH1 FRMD4A SMAD2 RAD23B SYPL1 NUSAP1 XPO1 SNTB2 FAM53B PKN2 NSD2 ZDHHC20 TLR6 ZFAND3 CLASP1 FCSK VPS35L BRWD1 NFAT5 SLC39A8 SCMH1 POMT1 SETD3 XRN1 TRIM69 LACTB2 SUCO CACNA1E FBXO7 CAMSAP1 ZMYND8 SPATS2 CTBP1 NCOA2 CHD2 DPYD SND1 BUB1B DGKE KTN1 COP1 LRBA ZCCHC2 TBC1D1 MANBA MARK4 IFT46 FTO KIF23 ZGRF1 PRORP MYBL1 DISC1 VAPB CLEC16A SMC3 FAM216A CAPRIN1 CHD9 SEPTIN9 ZNF782 HDAC8 CFLAR CBFA2T2 CREBL2 FNIP1 GCN1 MARCHF6 ITPKC ESCO1 CCNB1 LPXN KLHDC10 OXNAD1 RTN4 SIPA1L1 FKBP8 UBE2R2 EHMT1 WDR20 TRIO POLB CBFB ZNF827 CDK14 PPM1D PARVG DEF6 POLQ PDE8A TTC14 USP32 PPHLN1 SPG21 MAN2A1 PICALM GLIS3 PLCL2 ZBTB44 RAPGEF5 HIPK3 SEC11A PALM2AKAP2 SAFB2 CSTF3 USP30 PTGR1 TMEM165 USP3 PI4K2B TCF4 PRKCB LONP2 ATXN2 LY6E PPP3CC TPST1 STAU2 DHTKD1 SLCO5A1 ZEB1 RRM2 RHOBTB3 MCTP2 TBCD SMAD1 TMEM268 TNFRSF11A TASP1 MX1 SYNE2 SERGEF CIZ1 RNGTT SSH2 TNPO3 DENND4A VIRMA KIFAP3 POC5 CDK13 LZIC ZDHHC21 MBOAT2 CANX MYO9B UTRN GLB1 CASP8AP2 GSK3B UGGT1 FOXK2 ZFP62 ANKRD17 KDM1A HECTD4 HCLS1 EPRS1 RELL1 HAT1 SP100 TTC13 RHBDD1 USP42 LRCH3 BRWD3 AMBRA1 UBR5 MED15 USP6NL ZFY HYCC1 INTS6L RNASEH2B MORC3 DOCK2 RAB6A TUT4 AFTPH HABP4 KNTC1 SPPL3 CEP57 BRAF VBP1 FHIP1A TMEM131L PTPN22 NDE1 HNRNPM SHOC2 CAMKMT NFATC3 APOBEC3D ASXL1 EEA1 MIB1 FAM114A2 ABHD2 CAMLG IKZF2 ST8SIA4 TRAM1 FBXW11 PTBP3 IRAG2 MINDY3 CEP192 MGAT5 CRKL POLD1 ORC4 ZCCHC7 CACTIN ZNF609 SLC4A7 ZNF875 MAN1A2 ARF4 ATF1 TRAF5 EPS15 FOXN2 TBC1D22A REV3L PPP6R3 BRCA2 LRRD1 WDR1 PSMA4 N4BP2L2 ZNF608 PI4KB CCSER2 GALNT10 ECPAS NMRAL1 SDF4 DYNC1H1 PFKP SLC38A9 CD109 NUP155 ELK4 PLCG2 LNPEP FAM13B YAF2 RPS6 ASAP1 RBM41 MGA USP48 SLC60A2 PPWD1 MDN1 SPECC1 STAT3 SPIDR RNF144A ILKAP SFMBT2 NDUFB2 NUP54 ARHGEF7 ELF2 JARID2 FBXW7 DNA2 POLD4 LYPLAL1 NFKB1 ZNF544 CDC42BPB TSN ATF7IP ELMO1 TMCC1 RFX3 FANCL UBXN2A FLI1 WDFY4 BTAF1 ABCA10 EPSTI1 ERBIN DCP2 NUFIP2 UBR4 DENND3 USP14 RAB11FIP1 GAB3 FRYL SIPA1L3 MAP3K5 MRPS35 PTPRA NEIL3 PDIA3 CCDC126 PIK3R3 MCTP1 PHC3 SMARCA5 APPL1 RNF19B MAD1L1 DST BRIP1 LCLAT1 RNF168 RRP7A NUCB1 ZNF394 RBL1 XRCC5 TMEM39A ZFYVE26 RBM5 SGMS1 ANKIB1 UBR2 BARD1 NDRG3 WDFY1 CHSY1 CSNK1G3 RELB SCLT1 USP1 ZKSCAN1 ZNF586 ARAP2 NIPBL RBM27 KMT2C CDC27 OGA RREB1 SLC35E2B GDAP2 PEAK1 TRPM7 CENPK DLG1 UPF2 SETD5 MAPK12 SNX14 WDR7 KDM4C ATM PHKB DGKD UBA2 PRKCE CARF THADA TNFRSF21 ZFX BTN3A2 FCHSD2 VMP1 PIK3C3 FUT8 DLGAP1 TRIM35 ARHGEF12 LPGAT1 ASH1L SLTM AZIN1 TOP2A KIF3B IFNGR2 INTS2 KLHL8 DENND5B TRIM24 ARL13B PIK3R2 CDK17 POC1B ZNF302 SLAIN1 NAPB SDHAF2 IBTK SCAF11 ZC3H12C PAPOLA BPTF CDYL ZNFX1 ANO10 FBXW4 ARHGAP10 SLC9A7 R3HDM1 ZDHHC4 HMGCS1 CHD1L TRIT1 ACADM RERE SUSD6 ATXN7 TMTC2 GOLGA5 FOCAD SUMF1 CIRBP SEC62 CSE1L STARD13 PGAP1

Column: 109_2017_1582_MOESM4_ESM.xlsx-all_proteins-Gene_names
Caption: matching circRNAs in platelets, those candidates did not overlap with head-to-tail junctions (Supplemental Table S**3**)  (XLSX 120 kb)
Genes (292): EIF3I TXN ADSL NUDC UBAC1 SH3BGRL BTF3 RPA1 VCL EIF2S2 AP2B1 BCL2L1 YWHAQ KPNA1 RUVBL2 DCD CUL2 RAN ATP6V1C1 VPS35 NT5C2 PAFAH1B2 ARHGDIA PSMA1 GPS1 MTOR AARS1 GCLM RPL10A ARFIP2 IARS1 SPATS2L RPS13 MYO9B USP5 NUP93 PRPSAP2 PSMC5 BPGM UROD CDC16 RPL27 RPS15A DYNC1H1 XPO7 CCT5 CAD HEBP1 UFC1 COPB1 SMC2 YWHAZ EIF3M FIS1 NT5C3A EIF4G3 COPS7A ACTG1 KBTBD4 CUL1 UBR1 TNPO3 ALDOA PSMD12 EEF1G RPL4 MINPP1 EHD3 VCP GSKIP SF3B3 DDX6 RAD23A PEBP1 DHX15 HUWE1 RPLP2 EIF3F COL1A1 ARPC2 MMS19 NUP160 USP14 ABI1 PSMC2 YWHAE NAA25 LZIC PRDX2 CSE1L GABRA4 EXOC7 PLA2G4A HSP90AB1 NAP1L1 TSN RNF123 PTBP1 CCT7 PSMB1 NPEPPS RPS5 STIP1 XRN1 PSMD8 SERPING1 TKTL2 WARS1 CAPNS1 MAP2K3 RICTOR TXNL1 LAMP2 NRDC TNPO1 PSMD6 PSMG3 EEF2 RPL12 EIF5B ATP6V1E1 IQGAP1 SLFN14 PSMD13 PAICS NSF TCHP IPO5 PSMD11 EXOC1 PAFAH1B3 PPP2R5D CLTC USP9X PDXK ARMC8 GOLGA3 CUL5 HBB HECTD4 TYMS PHGDH ADK PRDX1 TCP11L2 CNOT1 RACK1 PPIA ALAD KARS1 UBE4A GGPS1 EXOC5 CCT4 ARFIP1 HERC1 PPID SKIC8 AP1B1 SNX2 IPO7 CBR3 DRG1 UBE2F ANKRD13A CARHSP1 UBR4 BLVRA YWHAB MSANTD2 KIF15 ORM1 UBQLN1 VARS1 PACSIN2 PPP6R3 INPP5B PSMA7 EIF4B CMPK1 PPM1A OTUB1 FRYL KPNB1 MYH9 UBE3C RPS18 ATIC BTK HINT1 CLUH PFN1 NCAPH PFDN2 UBXN1 RWDD1 PSMC4 IPO9 XPO4 UBE4B PIP4K2C UBE2B ASAP1 RPS2 UBA1 UBE2G1 RPS8 BAZ1B FBXO7 GP1BA COPS7B UBE2N HMBS EIF4A1 UBE2O PFAS PSMD1 STAT3 CCT6A PSMD14 ACLY MDH1 CPNE3 DIAPH1 RPL23A LDHB IMPA2 MAP2K1 ABCE1 NUTF2 RPL7A COPS8 PRKAR2B UBE2M NAA10 SRGN IPO4 NAA15 XPNPEP1 RPS15 SKAP2 GAPDH KPNA4 PCMT1 TTLL12 SWAP70 CDC23 PSME2 MMRN1 PSME1 PITHD1 ENO1 RPS4X PIP4K2A IPO11 NUP85 RAD23B PA2G4 COMMD2 GMPR RPL9 TNPO2 CCT8 DARS1 ACTR2 DDB1 ELOB CKM KRT18 CAND1 RPL14 HSP90AA1 DCTPP1 PMS2 IKBKB RPS3 YWHAG TKFC PTBP3 PSMD2 RPL21 PGD CFL1 RPS3A PCNX4 CCT3 YBX1 PSMD7 CCT2 HSPA4 STMN1 AP2S1
